Paper: PMC11341358
Source: Rummagene, which extracts columns of genes from supplementary tables. Genes are given as human symbols even where the study used another organism, and not in the table's order.

Column: fgene-15-1409335.nxml-TABLE_1-Gene; Table2.DOCX-0-Supplementary_table_2_Summary_of_conception_age_at_calving_and_pregnancy_with_candidate_single_nucleotide_polymorphism_SNP_n_17_in_primiparous_lactating_Holstein_cows_1
Genes (11): UMPS, DSC2, HSD17B7, UBD, MRPL48, CAST, IFNGR1, DECR1, FASN, SREBF1, ACAT2

Column: fgene-15-1409335.nxml-TABLE_7-Coding_region
Genes (5): DECR1, FASN, SREBF1, UBD, UMPS
